Paper: PMC10779120
Source: Rummagene, which extracts columns of genes from supplementary tables. Genes are given as human symbols even where the study used another organism, and not in the table's order.

Column: ijms-25-00202.nxml--Cytokines
Caption: of Th17 cytokines by congenital lymphoid cells having a lymphatic tissue-induced cell phenotype [108] (**Table 7**)  Cytokines in inflammatory bowel disease (CD and UC) prepared based on [99,100,101,102,103,104,105,106,107,108,109]OSMCSF3IL1BIL1AIL6IŁ27IL11CSF2IL22TNFSF13IL17ATNFIL12AIL17FTGFB2IL33EBI3TGFB3TGFB1LIFCSF1IL15IL32IL21TSLIFTL1AIL23AIL16IL34IL26IŁ29IL2IL37
Genes (30): IL11 TNFSF13 IL16 IL21 IL33 TGFB3 IL32 OSM IL37 TNFSF15 LIF IL22 TGFB2 IL15 TGFB1 IL23A CSF1 IL2 EBI3 IL1A IL34 IL17A IL1B CSF3 CSF2 IL6 TNF IL17F IL12A IL26
